Source: Rummagene, which extracts columns of genes from supplementary tables. Genes are given as human symbols even where the study used another organism, and not in the table's order.

Genes (14): ALK, CD4, CD5, CD68, CD8A, FCER2, FUT4, MME, NCAM1, PAX5, PTPRC, SDC1, SPN, TNFRSF8
Column: Cytojournal-19-17.nxml--Stain
Caption: peritoneal effusions, lymphoma (7%) ranks third after ovary (32%) and breast (13%) carcinoma [see **Table 2**]  Immunophenotypic comparison of various lymphomas/leukemiasCD3CD4CD5CD8CD10CD15CD20CD23CD30***CD43CD45CD56CD68CD79aCD138ALKBCL-1(cyclin D1)BCL-2EBVEMAHHV-8PAX5*****(BSAP)TdT

Paper: PMC9063582
